Paper: PMC13785613
Source: Rummagene, which extracts columns of genes from supplementary tables. Genes are given as human symbols even where the study used another organism, and not in the table's order.

Column: 41467_2026_78485_MOESM1_ESM.pdf-49-gene
Genes (37): COL4A6 MYCN FRMPD3 VSIG1 OTX1 ATG4A CYRIA BEND3 TMEM17 PRPS1 TNFRSF13B TEX13B NCBP2L MYC DDX1 MID2 HBS1L IRS4 CD24 EHBP1 CCT4 CSMD3 MTRES1 FAM161A WDPCP MPRIP B3GNT2 PLD6 LRATD2 TSC22D3 MYB COMMD1 PSMD10 AHI1 NBAS POU5F1B COL4A5
